Paper: PMC4552954
Gene lists read by software from the paper's tables and supplementary files (Rummagene). Names were converted to human gene symbols, whatever the organism studied; row order is not kept.

Column: pgen.1005436.s004.xlsx-CGD-AAAS
Caption: Gene set lists for human disease data.Here we present lists of genes used in our analysis: A list of all genes annotated with human-free PolyPhen2 [36], all genes annotated as Autosomal Recessive (AR) in the Clinical Genomics Database (CGD) [40], genes that appear in the Human Gene Mutation Database (HGMD) with diseases with “autosomal recessive” in the name [38], hearing loss genes annotated as AR by the Laboratory for Molecular Medicine (LMM) [39], and a combined list of HGMD and hearing loss genes.(XLSX)  Click here for additional data file
Genes (1335): AARS2 AASS ABAT ABCA1 ABCA12 ABCA4 ABCC11 ABCD3 ABCD4 ABCG5 ABCG8 ABHD12 ABHD5 ACAD8 ACAD9 ACADM ACADS ACADSB ACADVL ACAT1 ACO2 ACOX1 ACP5 ACSF3 ACY1 ADA ADA2 ADAM17 ADAM9 ADAMTS10 ADAMTS13 ADAMTS17 ADAMTS18 ADAMTS2 ADAMTSL2 ADAMTSL4 ADGRG1 ADSL AGA AGK AGL AGPS AGRN AGT AGTR1 AGXT AHCY AHI1 AICDA AIMP1 AK1 AK2 AKR1C2 AKR1D1 ALDH18A1 ALDH1A3 ALDH3A2 ALDH4A1 ALDH5A1 ALDH6A1 ALDH7A1 ALDOA ALDOB ALG1 ALG11 ALG12 ALG14 ALG2 ALG3 ALG6 ALG8 ALG9 ALMS1 ALOX12B ALOXE3 ALS2 ALX1 ALX3 AMACR AMH AMHR2 AMN AMPD1 AMPD2 AMT ANGPTL3 ANKS6 ANO10 ANO5 ANO6 ANTXR2 AP3B1 AP4B1 AP4E1 AP4M1 AP4S1 APOA2 APOC2 APRT APTX ARFGEF2 ARG1 ARHGDIA ARL13B ARL2BP ARL6 ARL6IP1 ARSA ARSB ASAH1 ASL ASNS ASPA ASPM ASS1 ATCAY ATIC ATM ATOH7 ATP13A2 ATP2A1 ATP5F1A ATP5F1E ATP6V0A2 ATP6V0A4 ATP6V1B1 ATP7B ATPAF2 AUH AURKC B3GALNT2 B3GAT3 B3GLCT B4GALT1 B9D1 B9D2 BAAT BANF1 BBS1 BBS10 BBS12 BBS2 BBS4 BBS5 BBS7 BBS9 BCHE BCKDHA BCKDHB BCKDK BCS1L BFSP1 BIN1 BLM BLNK BLOC1S3 BMP1 BMPER BOLA3 BPNT2 BRAT1 BRIP1 BSCL2 BSND BTD C1QA C1QB C1QC C1S C2 C3 C6 C7 C8A C8B C9 CA12 CA2 CA5A CA8 CABP2 CABP4 CACNA2D2 CACNA2D4 CANT1 CAPN3 CARD9 CASP8 CASQ2 CAT CBS CC2D1A CC2D2A CCBE1 CCDC39 CCDC40 CCDC8 CCN6 CCT5 CD19 CD247 CD27 CD2AP CD320 CD36 CD3D CD3E CD3G CD40 CD59 CD79A CD79B CD81 CD8A CDAN1 CDC6 CDH3 CDHR1 CDK5RAP2 CDT1 CEBPE CEP135 CEP152 CEP164 CEP19 CEP290 CEP57 CEP63 CERKL CERS3 CES1 CFAP53 CFD CFL2 CFTR CHAT CHIT1 CHKB CHMP1A CHRM3 CHRNG CHST3 CHST6 CHSY1 CHUK CIB2 CIDEC CIITA CILK1 CISD2 CLCF1 CLDN1 CLDN14 CLDN16 CLDN19 CLEC7A CLMP CLN3 CLN5 CLN6 CLN8 CLP1 CLRN1 CNGA1 CNGA3 CNGB1 CNGB3 CNNM2 CNNM4 CNTN1 CNTN2 CNTNAP2 COA5 COASY COG1 COG4 COG5 COG6 COG7 COG8 COL17A1 COL18A1 COL1A2 COL9A1 COL9A2 COLEC11 COLQ COQ2 COQ6 COQ8A COQ8B COQ9 COX10 COX15 COX4I2 COX6B1 CP CPAP CPN1 CPS1 CPT1A CPT2 CR2 CRADD CRBN CRIPT CRLF1 CRPPA CRTAP CRYBB3 CSF2RB CSPP1 CSTA CSTB CTC1 CTDP1 CTH CTNS CTSA CTSC CTSF CTSK CUBN CUL7 CYB5A CYB5R3 CYBA CYC1 CYP17A1 CYP19A1 CYP1B1 CYP24A1 CYP26C1 CYP27A1 CYP27B1 CYP2R1 CYP2U1 CYP4F22 CYP4V2 CYP7B1 D2HGDH DAG1 DARS2 DBH DBT DCAF17 DCLRE1C DCXR DDB2 DDC DDHD2 DDOST DDR2 DDX11 DECR1 DGKE DGUOK DHCR24 DHCR7 DHDDS DHFR DHODH DIS3L2 DLAT DLD DLL3 DLX5 DMGDH DMP1 DNAAF1 DNAAF11 DNAAF19 DNAAF4 DNAH1 DNAH5 DNAI1 DNAI2 DNAJC19 DNAJC6 DNAL1 DNASE1L3 DNMT3B DOCK6 DOCK8 DOK7 DOLK DPAGT1 DPM1 DPM2 DPM3 DPY19L2 DPYS DSC3 DSE DSG1 DSG4 DST DTNBP1 DUOXA2 DYM DYNC2I1 DYNC2I2 EARS2 ECM1 EFEMP2 EGF EIF2AK3 EIF2AK4 EIF2B1 EIF2B2 EIF2B3 EIF2B4 EIF2B5 ELAC2 ELMOD3 ELP1 ENAM ENO3 ENPP1 ENTPD1 EPB41 EPB42 EPG5 EPHX1 EPM2A EPX ERBB3 ERCC1 ERCC2 ERCC3 ERCC4 ERCC5 ERCC8 ERLIN2 ESCO2 ESR1 ESRRB ETFA ETFB ETFDH ETHE1 EXOSC3 EXPH5 EYS F10 F13A1 F13B F7 FA2H FADD FAH FAM161A FAM20A FAM20C FAN1 FANCA FANCC FANCD2 FANCE FANCF FANCG FANCI FANCL FANCM FARS2 FASTKD2 FAT4 FBP1 FBXL4 FBXO7 FCGR3A FCN3 FERMT1 FERMT3 FGD4 FGF20 FGF3 FKBP10 FKBP14 FKRP FLVCR1 FLVCR2 FMO3 FOLR1 FOXE1 FOXN1 FOXRED1 FRAS1 FREM2 FSHB FTCD FTO FUCA1 FUT6 FXN FYCO1 FZD6 G6PC1 G6PC3 GAA GAD1 GALC GALE GALK1 GALNS GALNT3 GALT GAMT GAN GATAD1 GATM GBA1 GBA2 GBE1 GCDH GCLC GCSH GFER GFM1 GFPT1 GHRHR GIPC3 GLB1 GLDC GLE1 GLIS2 GLIS3 GLRB GLRX5 GLUL GLYCTK GM2A GMPPA GNAT2 GNMT GNPAT GNPTAB GNPTG GNS GORAB GOSR2 GP1BB GP9 GPC6 GPD1 GPR179 GPSM2 GRHPR GRIK2 GRIP1 GRK1 GRM1 GRM6 GRXCR1 GRXCR2 GSC GSS GTF2H5 GUCY1A1 GUSB GYG1 GYS1 GYS2 H6PD HADH HADHA HADHB HAL HAMP HARS1 HARS2 HAX1 HES7 HEXA HEXB HFM1 HGD HGF HGSNAT HIBCH HJV HK1 HLCS HMGCL HMGCS2 HMOX1 HOXA1 HOXA2 HOXB1 HOXC13 HP HPGD HPS1 HPS3 HPS4 HPS5 HPS6 HPSE2 HSD11B2 HSD17B3 HSD17B4 HSD3B7 HTRA1 HYAL1 HYCC1 HYLS1 IBA57 ICOS IDH3B IDUA IER3IP1 IFNGR2 IFT122 IFT140 IFT172 IFT43 IFT80 IFT88 IGF1 IGFBP7 IGHMBP2 IGLL1 IKBKB IL10RA IL10RB IL11RA IL12B IL12RB1 IL17RA IL1RN IL21 IL21R IL2RA IL36RN IL7R ILDR1 IMPG2 INPPL1 INVS IQCB1 IRAK4 ISCU ITCH ITGA2B ITGA3 ITGA6 ITGA7 ITGA8 ITGB2 ITK ITPA IVD IYD JAK3 JAM3 KARS1 KCNJ1 KCNV2 KCTD7 KERA KHK KIF1C KIFBP KL KLK4 KLKB1 KNG1 KPTN KRT85 L2HGDH LAMA3 LAMB1 LAMB2 LAMB3 LAMC2 LAMC3 LAMTOR2 LARGE1 LARP7 LARS1 LARS2 LCA5 LCAT LCK LCT LDHA LDHB LDLRAP1 LEP LEPR LFNG LHCGR LHFPL5 LHX3 LIAS LIFR LIG4 LIM2 LINS1 LIPA LIPC LIPH LIPN LMAN1 LMBRD1 LMF1 LOXHD1 LPAR6 LPIN1 LPIN2 LRAT LRBA LRIG2 LRIT3 LRP2 LRPAP1 LRPPRC LRSAM1 LRTOMT LTBP2 LTBP3 LYRM4 LYRM7 LYST MAK MALT1 MAN1B1 MAN2B1 MANBA MARVELD2 MASP1 MASP2 MC2R MCCC1 MCCC2 MCEE MCFD2 MCOLN1 MCPH1 MED17 MED23 MED25 MEGF10 MEGF8 MESP2 MFRP MFSD8 MGP MICU1 MKKS MKS1 MLC1 MLPH MLYCD MMAA MMAB MMACHC MMADHC MMP2 MMP20 MMP9 MMUT MOCS1 MOCS2 MOGS MPDU1 MPDZ MPI MPO MPV17 MRAP MRE11 MRPL3 MRPL44 MRPS16 MRPS22 MS4A1 MSRB3 MSTN MTFMT MTHFD1 MTHFR MTMR2 MTO1 MTPAP MTR MTRR MTTP MUSK MUTYH MVK MYD88 MYO15A MYO1E MYO3A MYO5A MYO5B MYO6 MYO7A NAGA NAGLU NAGS NALCN NBAS NBEAL2 NBN NCF2 NCF4 NDE1 NDRG1 NDUFA10 NDUFA11 NDUFA12 NDUFA2 NDUFA9 NDUFAF1 NDUFAF2 NDUFAF3 NDUFAF4 NDUFB3 NDUFS1 NDUFS2 NDUFS3 NDUFS4 NDUFS6 NDUFS7 NDUFS8 NDUFV1 NDUFV2 NEB NECAP1 NECTIN4 NEK2 NEK8 NEU1 NEUROG3 NFU1 NGF NGLY1 NHEJ1 NHLRC1 NHP2 NIN NIPAL4 NKX2-6 NKX3-2 NNT NOP10 NPC1 NPC2 NPHP1 NPHP3 NPHP4 NPHS1 NPHS2 NT5C2 NT5E NTRK1 NUBPL NUP155 NUP62 OAT OBSL1 OCLN ODAD1 ODAD2 ODAM ORAI1 ORC1 ORC4 ORC6 OSTM1 OTOA OTOF OTOGL OXCT1 P3H1 P3H2 PAH PAPSS2 PARK7 PAX1 PC PCBD1 PCCA PCCB PCNT PCYT1A PDE6A PDE6C PDE6D PDE6G PDHB PDHX PDP1 PDSS1 PDSS2 PDX1 PEPD PEX1 PEX10 PEX11B PEX12 PEX13 PEX14 PEX16 PEX19 PEX2 PEX26 PEX3 PEX5 PEX6 PEX7 PFKM PGAM2 PGAP1 PGAP2 PGAP3 PGM1 PGM3 PHC1 PHGDH PHKB PHKG2 PHOX2A PHYH PIEZO2 PIGN PIGO PIGV PIK3R1 PIK3R5 PINK1 PIP5K1C PJVK PKHD1 PKLR PKP1 PLA2G4A PLA2G5 PLA2G6 PLA2G7 PLCB1 PLCE1 PLEC PLEKHG5 PLEKHM1 PLG PLOD1 PLOD2 PLOD3 PMM2 PNKP PNP PNPLA1 PNPLA2 PNPLA6 PNPO PNPT1 POC1A POLH POLR1C POLR3A POLR3B POMC POMGNT1 POMP POMT1 POMT2 POR POU1F1 PPIB PPM1K PPT1 PRDM5 PRF1 PRG4 PRKCD PRKN PRKRA PROP1 PRSS12 PRSS56 PRX PSAP PSAT1 PSMB8 PSMC3IP PSPH PTF1A PTH PTPN14 PTPRC PTPRO PTPRQ PTS PUS1 PYCR1 PYGL PYGM QDPR RAB18 RAB23 RAB27A RAB28 RAB33B RAB3GAP1 RAB3GAP2 RAD50 RAG1 RAG2 RAPSN RARS2 RAX RBBP8 RBM28 RBP3 RBP4 RD3 RDH5 RDX RELN RETREG1 RFT1 RFX5 RFX6 RFXANK RFXAP RGS9 RGS9BP RIN2 RIPK4 RLBP1 RMND1 RNASEH2A RNASEH2B RNASEH2C RNASET2 RNF168 RNF216 ROBO3 ROGDI RPE65 RPGRIP1 RPIA RSPH1 RSPH4A RSPH9 RSPO1 RSPO4 RTTN RUBCN RXYLT1 SACS SAG SAMD9 SAMHD1 SAR1B SARS2 SBF2 SCARB2 SCARF2 SCO1 SCP2 SDCCAG8 SDHAF1 SEC23A SEC23B SECISBP2 SEMA4A SEPSECS SERAC1 SERPINA1 SERPINB6 SERPINB7 SERPINE1 SERPINF1 SERPINH1 SFTPB SFXN4 SGCA SGCB SGCD SGCG SGSH SH3PXD2B SH3TC2 SI SIGMAR1 SIL1 SKIC2 SKIC3 SLC11A2 SLC12A1 SLC12A3 SLC12A6 SLC17A5 SLC19A2 SLC19A3 SLC22A12 SLC22A5 SLC24A1 SLC24A4 SLC25A1 SLC25A12 SLC25A13 SLC25A15 SLC25A19 SLC25A20 SLC25A22 SLC25A3 SLC25A38 SLC26A2 SLC26A3 SLC26A4 SLC26A5 SLC27A4 SLC29A3 SLC2A10 SLC2A2 SLC33A1 SLC34A1 SLC34A2 SLC34A3 SLC35A1 SLC35A3 SLC35C1 SLC35D1 SLC38A8 SLC39A13 SLC39A4 SLC3A1 SLC41A1 SLC5A1 SLC5A5 SLC6A19 SLC6A3 SLC6A5 SLC7A14 SLC7A7 SLC7A9 SLX4 SMARCAL1 SMOC1 SMOC2 SMPD1 SNAI2 SNAP29 SNIP1 SNX10 SOBP SP110 SP7 SPART SPATA16 SPATA7 SPG11 SPG21 SPG7 SPINK5 SPR SRD5A3 ST14 ST3GAL3 ST3GAL5 STAG3 STAMBP STAR STAT5B STIL STIM1 STK4 STRA6 STRADA STT3A STT3B STUB1 STX11 STXBP2 SUCLA2 SUCLG1 SUMF1 SUOX SURF1 SYT14 SZT2 TAC3 TACO1 TACR3 TACSTD2 TAF2 TAF4B TALDO1 TAP1 TAP2 TAPBP TBC1D20 TBCE TBX15 TBX19 TBXAS1 TCIRG1 TCN2 TCTN1 TCTN2 TCTN3 TDP1 TDRD7 TECPR2 TECR TF TFG TFR2 TG TGM1 TGM5 TH TJP2 TK2 TMC1 TMC6 TMC8 TMCO1 TMEM126A TMEM138 TMEM165 TMEM216 TMEM231 TMEM237 TMEM38B TMIE TMPRSS15 TMPRSS3 TMPRSS6 TNFRSF11B TNFRSF13C TNFSF11 TPI1 TPK1 TPMT TPO TPP1 TPRN TRAF3IP2 TRAP1 TRAPPC11 TRAPPC9 TRDN TREM2 TRHR TRIM2 TRIM32 TRIM37 TRIOBP TRIP11 TRMU TRPM1 TRPM6 TSEN2 TSEN34 TSEN54 TSFM TSHB TSPEAR TSPYL1 TTC19 TTC21B TTC7A TTC8 TTI2 TTPA TUBA8 TUBGCP6 TUFM TULP1 TUSC3 TYK2 TYMP TYR TYROBP TYRP1 UBE3B UBR1 UMPS UNC119 UNC13D UPB1 UQCRB UQCRC2 UQCRQ UROC1 UROS USH1C USH1G USH2A UTP4 VAX1 VLDLR VPS13A VPS13B VPS37A VPS45 VRK1 VSX2 WASHC4 WDPCP WDR35 WDR62 WDR72 WFS1 WHRN WIPF1 WNT10B WNT3 WNT7A WRAP53 WRN WWOX XDH XPA XPC XPNPEP3 XYLT1 YARS2 ZAP70 ZBTB16 ZBTB24 ZFYVE26 ZMYND10 ZMYND15 ZNF335 ZNF469 ZNF513 ZNF592 ZP1

Column: pgen.1005436.s004.xlsx-HGMD5-PARK2
Genes (43): ABCC6 ALOX12B ALOXE3 ATP6V0A2 ATP6V0A4 BIN1 CDH23 CHST3 CLCN7 CLDN14 CLN6 DMP1 DOCK8 EYS FKBP10 GDAP1 GJB2 GJB3 GJB6 ILDR1 IMPG2 LDLRAP1 LHFPL5 MYO15A MYO7A NIPAL4 OTOF P3H1 PARK7 PCARE PCDH15 PINK1 PJVK PYCR1 ROR2 SLC26A4 SPG11 TCIRG1 TGM1 TNFRSF11A TNXB USH2A WDR62

Column: pgen.1005436.s004.xlsx-HearingLoss-ATP6V1B1
Genes (36): ADGRV1 BSND CDH23 CIB2 CISD2 CLDN14 CLPP CLRN1 ESRRB GIPC3 GPSM2 ILDR1 KARS1 KCNE1 KCNQ1 LHFPL5 LOXHD1 LRTOMT MARVELD2 MYO15A MYO3A OTOA OTOF OTOGL PCDH15 PTPRQ RDX SLC26A4 TBC1D24 TMIE TMPRSS3 TPRN TRIOBP USH1C USH1G USH2A

Column: pgen.1005436.s004.xlsx-HGMD_and_HL_combined-PARK2
Genes (71): ABCC6 ADGRV1 ALOX12B ALOXE3 ATP6V0A2 ATP6V0A4 ATP6V1B1 BIN1 BSND CDH23 CHST3 CIB2 CISD2 CLCN7 CLDN14 CLN6 CLPP CLRN1 DMP1 DOCK8 ESRRB EYS FKBP10 GDAP1 GIPC3 GJB2 GJB3 GJB6 GPSM2 ILDR1 IMPG2 KARS1 KCNE1 KCNQ1 LDLRAP1 LHFPL5 LOXHD1 LRTOMT MARVELD2 MYO15A MYO3A MYO7A NIPAL4 OTOA OTOF OTOGL P3H1 PARK7 PCARE PCDH15 PINK1 PJVK PTPRQ PYCR1 RDX ROR2 SLC26A4 SPG11 TBC1D24 TCIRG1 TGM1 TMIE TMPRSS3 TNFRSF11A TNXB TPRN TRIOBP USH1C USH1G USH2A WDR62
